Source: Rummagene, which extracts columns of genes from supplementary tables. Genes are given as human symbols even where the study used another organism, and not in the table's order.

Genes (6): CREB1, GATA1, MYC, NFKB1, SP1, YY1
Column: fpsyt-02-00018.nxml--Network
Caption: of the observed changes in mRNA expression for this category (Eif3i, Eif3k, Eif5a, Eif6, Ict**1**)  Transcription factor overrepresentation analysis based on microarray resultsHNF4-alphaSP1c-MycESR1 (nuclear)CREB1p53AP-1NF-kBGATA-1YY1

Paper: PMC3098717
